Gene lists read by software from the paper's tables and supplementary files (Rummagene). Names were converted to human gene symbols, whatever the organism studied; row order is not kept.

Genes (9): CELSR1, CHST9, JAG2, LHX4, MMP28, NOTCH1, PLAGL2, RERE, SNAI3
Column: 13039_2015_133_MOESM5_ESM.docx-0-Gene

Genes (29): ADGRB1, CAV1, CBFA2T3, CTPS2, CTSD, DEPTOR, DUSP26, EGFL7, FCSK, HRAS, MAD1L1, MLLT1, MMP28, PLXNA1, PRDM16, PSCA, PTPRN2, QSOX2, RHOJ, RPH3AL, RSPH14, SLURP1, ST3GAL2, SYK, TACC3, TNNI2, TSSC4, UXT, VAV2
Column: 13039_2015_133_MOESM7_ESM.docx-0-Gene

Genes (30): ANAPC2, BCL2L1, CARD9, CCNQ, CD151, CD81, CDCA4, CDKL1, CTBP1, DUSP8, FGFRL1, GPC1, GPR132, IGF2, NDRG1, NLRP6, PIDD1, PTP4A3, PTPRN2, QSOX1, RADIL, RASD1, RERE, RHOJ, SIVA1, SLBP, SYK, TRAF2, TSPAN4, WDR5
Column: 13039_2015_133_MOESM6_ESM.docx-0-Gene

Genes (5): FAM53A, FUT8, HLA-DRB5, LCE3C, SCUBE1
Column: 13039_2015_Article_133.nxml--Unnamed_2

Genes (6): PACRG, PDE6B, PEMT, PUF60, SNCA, TFAP2A
Column: 13039_2015_133_MOESM8_ESM.docx-0-Gene

Paper: PMC4456787
